Source: Rummagene, which extracts columns of genes from supplementary tables. Genes are given as human symbols even where the study used another organism, and not in the table's order.

Genes (8): IGF2BP2 ADCY5 G6PC2 GCKR TCF7L2 CDKAL1 MTNR1B KCNQ1
Column: db151543.nxml--Locus
Caption: basal (HOMAB, HOMAIR, fasting glucose, and fasting insulin) glucose homeostasis traits are summarized in **Table 4**  Previously reported T2D-susceptibility loci associated with T2D-related quantitative traits (P < 8.77 × 10−4) in GUARDIANβ ± SDGCKRG6PC2ADCY5IGF2BP2CDKAL1TCF7L2KCNQ1ARAP1/CENTD2MTNR1B

Paper: PMC4915581
